Paper: PMC9822106 (part 105 of 178)
Source: Rummagene, which extracts columns of genes from supplementary tables. Genes are given as human symbols even where the study used another organism, and not in the table's order.

Column: pcbi.1010761.s009.xlsx-Epi_GEMs-V3691
Genes (44): GSR, ENPEP, HDAC10, C2orf69, PDE9A, ZNF821, TRMT2B, TIPE1, LIPH, TFPI2, CERT1, TUBE1, VTI1A, HNMT, ZC3H6, PARP6, MED13L, IRAK2, ARHGEF37, MEST, ZNF891, NAALADL1, IP6K1, MAPK11, PARD6A, ZNF675, PHAF1, PTGER4, STK38, NEXN, FBXO3, NID1, AGPAT3, BLM, ZNF480, MMD, AMDHD2, FAM13A, KIAA1958, GAS1, TTL, TP53INP1, TUT1, TM7SF2

Column: pcbi.1010761.s009.xlsx-Epi_GEMs-V3692
Genes (41): TRIM13, FOXO3, ITGA5, MINDY1, LGALS8, PERP, APP, ZNF182, SAA1, ZNF780A, KPNA2, TRAPPC9, SEC24B, HOXB3, TRERF1, AMTN, RNF220, PRKCQ, SLFN13, PCDH1, CCDC97, DPP8, ADIRF, SFRP2, DERL3, ANKRD49, SULF1, LAG3, RBM41, JMJD6, ZNF780B, IL24, ASTE1, TLR2, JMY, SNRNP48, INPP4A, APC, SLMAP, PHF6, ARHGAP17

Column: pcbi.1010761.s009.xlsx-Epi_GEMs-V3693
Genes (43): HOXB2, ZFP30, WDR26, CD59, PTGES, LYSMD3, MTHFSD, ZNF181, NOMO3, CATSPER2, ZNF780A, CD209, SLC7A7, SNAPC1, MEGF9, HRH2, CABIN1, SSX2IP, CYP24A1, BAMBI, ZBTB1, THAP7, LMOD3, NRL, HCFC1, WDFY3, MT1H, WDSUB1, KLF7, ERAP1, RBM10, AURKB, SNAI1, PASK, EED, DTHD1, POGZ, ODAPH, FXYD6, SP140, RAB21, KRT17, MLC1

Column: pcbi.1010761.s009.xlsx-Epi_GEMs-V3694
Genes (43): HIPK1, STARD9, TLE1, SELENON, AUTS2, COL4A1, ZNF787, MKNK2, KCNE4, SFT2D2, ZFP14, DGKE, BRD10, CAPN3, ABCB7, CHORDC1, TNS2, PDE6B, FBXO11, RNF44, BCLAF3, BEND7, MTM1, HERC2, SOX17, BRPF3, TNC, STAM2, DNAH1, RCN3, WDR37, MARCKSL1, TNFRSF1B, LGALS7B, TYK2, ANKZF1, WDR6, CEACAM1, CLSTN3, SLC38A12, CD34, PCMTD2, KRT86

Column: pcbi.1010761.s009.xlsx-Epi_GEMs-V3695
Genes (44): APOE, SIRAL2, BOD1L1, CEBPB, HNMT, NUP160, NBPF3, HYCC2, STAT2, PEX6, PARD6A, CAPN3, EAF2, ID3, GPATCH1, NLRP3, COQ10A, SENP3, MAP3K12, SLC9A8, TNKS, MKNK1, SYTL2, DHFR2, MICU2, ACP5, LTN1, MTRFR, ANKRD36, USP33, INAFM2, PLXDC2, ZNF784, PPP1R3F, ZSCAN12, AGAP4, ACLY, SNX29, SLMAP, LEAP2, PATZ1, PER1, XYLT1, FRS3

Column: pcbi.1010761.s009.xlsx-Epi_GEMs-V3696
Genes (40): TAF1C, NUAK2, NADK, ZNF891, SLC25A37, ADAT2, NAGA, SNTB1, RBL1, TK2, COQ10A, VTI1A, VWF, TUBGCP5, NFKBIA, ADGRL2, ZNF75A, TSC1, NPC1, TSPAN4, EHBP1L1, ETS2, CCL3L3, FCHO1, ASPSCR1, GJB2, DUSP23, ZDHHC21, RXRA, DHX34, SLC25A36, CD81, SMURF2, HGS, TUBB6, PPM1F, ANGPT2, RASGEF1B, ZMIZ1, SNX13

Column: pcbi.1010761.s009.xlsx-Epi_GEMs-V3697
Genes (43): TMEM158, LGMN, PTER, B3GNT2, ATAD2, DUSP22, C1orf162, GPD1L, LDLRAP1, TMEM65, BRPF3, TTBK2, SGMS2, LIG4, SEC31B, ARHGEF7, SCX, ATP6V0A2, NBPF3, NBPF19, ZSCAN16, RELT, SLAMF7, GSTP1, TSC22D2, CKLF, DDHD2, GATA2, SDE2, CRYAB, IGF2R, HNRNPLL, DDHD1, RIPK2, FHIP2B, ATP13A2, ZNF808, TRMT10B, ARHGEF9, KCNK12, NKD2, GRK5, H2BC15

Column: pcbi.1010761.s009.xlsx-Epi_GEMs-V3698
Genes (45): LCAT, NDST2, MBTPS1, C9orf72, CPPED1, MTHFR, PCED1B, CAVIN1, TNIK, ATP2B1, AMTN, RENBP, GDF11, TMEM60, FGF7, LTA4H, MARF1, SEL1L, KDM2B, TFDP2, TTC12, MAP2K4, BRD9, HPSE, MTF1, WDR6, HARBI1, RFXAP, FBXO9, SLC6A16, FAM110D, NEU1, DIDO1, ZNF200, RRAD, SAA2, MED23, GOLGA4, GNAQ, UBXN2B, SAMD1, SP3, ZFP30, RFFL, OAF

Column: pcbi.1010761.s009.xlsx-Epi_GEMs-V3699
Genes (44): CR1, RABL2B, ZNF687, LRRC37B, DNAJA4, EFHC1, PLCL2, CLU, ARSB, STK38L, WWP2, MYL9, H2AZ1, VCAM1, HEXIM1, FBXL4, KLF10, RAP1GAP2, GDF15, RAB11FIP2, CCDC146, CLK4, TPCN2, ZNF407, CMC1, EMILIN2, CCL22, ZNF669, TMEM164, ZNF680, DES, RMDN2, AKAP8L, OSBPL7, ADM, ERAP1, JMY, CENPB, LMBR1L, RPL7, MEF2C, TYMP, FOS, PHTF2

Column: pcbi.1010761.s009.xlsx-Epi_GEMs-V3700
Genes (41): ZSCAN9, ZNF589, MSH3, BNIP3, WHRN, NCOA7, LYRM7, SOX4, FAM76A, PDE9A, QTGAL, WWP2, MPRIP, IRAK3, RARA, NUDT16, MCTP1, SLC71A2, IGFBP6, KCTD18, TMEM86B, COL18A1, RNFT1, CD38, ABI3, IVL, PMEPA1, SP4, RPA1, ABCB10, TMEM260, SEPSECS, RAD17, DNAJC16, RNASE6, C2orf68, PARP12, TBC1D2B, FHOD1, MRC1, PDGFB

Column: pcbi.1010761.s009.xlsx-Epi_GEMs-V3701
Genes (42): ABHD14A, UCHL1, CCR6, APOBEC3C, HSPG2, NBPF10, NXF1, KLK11, JAG2, AP4B1, ZNF84, ACTL8, ME2, ZBTB39, CASP10, FES, CCN1, ZNF287, FBXL4, TFR2, HPSE, PHF6, PDZK1IP1, ANKRD13A, SLC9A6, CABIN1, PHF12, RNF113A, SLFN12L, MAP3K7, PRSS8, BAG5, NID1, METTL3, RCOR1, SPMIP8, SH2B2, UBXN11, AFF1, FAP, TMEM62, FBXW11

Column: pcbi.1010761.s009.xlsx-Epi_GEMs-V3702
Genes (41): TMCO6, MEF2C, APOBEC3G, OTULIN, PPP6R1, ZNF211, TMEM91, NGLY1, ACSL1, FBXL17, PDP1, CCNK, EED, DUSP22, PPP1R15B, ELMO2, HMGCR, ADCY7, HOOK3, ZMYND11, SETD7, ZNF234, MRTFB, BCL11A, CRIM1, KDM2A, H2AC8, PRKCE, UBE2W, CCL11, TAB3, GOLPH3, PDPK1, AP3M2, HCAR2, SDS, SKIC2, MT1G, SEMA3C, ITGB4, PYHIN1

Column: pcbi.1010761.s009.xlsx-Epi_GEMs-V3703
Genes (41): ZBTB16, COCH, ARL5B, AKR1B10, TANGO6, IL12RB1, ATF1, ASCC3, SYCE1L, CBX7, RASGRP3, NEK4, MROH1, DYRK1B, ARRDC2, MICAL3, DNAJB1, PGBD2, PLAC9, KANSL1, EML3, ZNF384, RARRES2, CARNMT1, AP1G2, TPRN, HSPH1, MALT1, ZBTB38, TIMP3, LRRC58, DPP8, ZNF891, FILIP1, CLCA4, SCAI, MAP1A, CMKLR1, TBPL1, WAPL, GSAP

Column: pcbi.1010761.s009.xlsx-Epi_GEMs-V3704
Genes (43): ENO2, H4C8, ZNF267, ZNF668, PLK1, POLI, APOA1, FAIM2, FUOM, ZNF792, ASB2, CRTC1, ANKRA2, ZFAT, CEP57, DNAJB4, ARHGEF15, WDR5B, RNF125, AKR1C2, ENPP4, ZNF48, MDC1, ZFP91, SLC4A8, PAXIP1, CENPM, CCDC142, IRF9, BCL2, ZSWIM6, STAM2, LRBA, ZNF784, RAB27A, CCL4L2, KRT6B, FILIP1L, MYBL2, MAML1, PTGDS, MACIR, PADI2

Column: pcbi.1010761.s009.xlsx-Epi_GEMs-V3705
Genes (46): USP12, AGO1, MSL1, ZNF813, BDP1, LRIG1, PRKCD, PF4, NOL10, EDNRB, CCDC142, NUDT17, HEATR3, LRRC8C, NABP1, ZCCHC2, ARSD, TMEM65, ZNF668, STEAP2, GEMIN7, SHISAL2A, TUBGCP4, SLX4, ZFR, PCDH1, MALL, CRIM1, ZNF721, IPMK, POLR1F, APOL2, CDK10, CMTM4, SNTB1, WDFY3, ZNF84, PRR12, CCNB1, WHAMM, ZNF143, METTL8, KSR1, TTC39B, DIABLO, INAFM1

Column: pcbi.1010761.s009.xlsx-Epi_GEMs-V3706
Genes (44): NR4A1, ZNF587B, F8A1, LSR, MED16, CES4A, NCDN, FOSL2, UPK1B, CD300C, MAP1LC3B2, A2ML1, TMEM127, ANKRD27, SNCA, KIF21B, S100A6, THBD, C9orf72, ANXA3, STARD9, PM20D2, NCKAP5L, MICU2, CCL28, CAMK2D, PHF3, KSR1, DRAXIN, ZMYM3, SYNJ2BP, MCM5, NAB1, RBBP5, ZNF586, SECTM1, CAMK4, RALGAPA2, C2CD3, SIDT2, RHOJ, PPP1R3E, SLC16A11, STAT5B

Column: pcbi.1010761.s009.xlsx-Epi_GEMs-V3707
Genes (44): WDR48, DLG4, ATF7IP, P2RY13, IFIT2, SGMS2, FCER1G, RAB4B, PIGR, ABCA4, HOXD8, HIVEP2, USP12, HAGHL, RALGAPA2, MLLT6, ZNF136, COL1A2, CAVIN3, HASPIN, ENG, UGDH, KLHL36, MAN2B1, KDM2A, LY6K, PLXNA3, BMI1, KIAA0040, MAP2K7, CDK11B, ATP1B1, CNOT9, ZSCAN9, PPP1R14A, SRRT, H3C10, RHOU, ZNF362, RCBTB1, RBM47, TIFA, TMEM209, STK26

Column: pcbi.1010761.s009.xlsx-Epi_GEMs-V3708
Genes (39): ZBTB44, CLCN7, ZC3H12A, NOTCH4, MT1H, ABHD18, PRRC2A, SLC7A6, AKT2, FDCSP, MYL11, ITK, ALKBH6, TNIK, RFWD3, BICD1, RARRES2, SLC2A4RG, SLF2, ZNF761, GZMB, HUS1, KDM3A, ZNF841, C1orf174, C2orf42, DSP, POGZ, USP10, CXCL13, ZNF431, CYB5R5, BASP1, CCPG1, THBS1, HPS1, PTPN22, PHC1, TNFRSF1B

Column: pcbi.1010761.s009.xlsx-Epi_GEMs-V3709
Genes (45): ACCS, CAVIN3, INHBA, SAXO6, RIN2, IFITM10, ANKDD1A, TGM2, PRRC2B, MAD2L1, SYNC, PLXND1, PHF8, USP51, NLK, PTPRB, TRIM35, MEST, ZNF689, ZNF573, GTSF1, IRAG1, FBXO11, FAM221A, SRBD1, SYNM, CGAS, ZNG1B, NBL1, USP38, DNASE1, ZNF587B, IL4R, AP2B1, DMXL1, GJB2, NFATC1, FMO4, DIP2A, FAABTP, JADE2, AHNAK2, ZNF597, BTBD9, TRPV2

Column: pcbi.1010761.s009.xlsx-Epi_GEMs-V3710
Genes (46): RBM27, IFI44L, CKAP4, HERC3, NCR3, MAN2C1, SBK1, UVRAG, SLC25A38, SLC9A9, KIR3DL2, TCF20, NRAS, SLC38A9, SPINK6, ZNF431, IL6, GSN, MME, ANKRD28, IDNK, RNF220, NPAT, SEC24A, STX1A, KLF4, TYK2, PLCG2, YJEFN3, SMOC2, REM2, CTC1, PTPN12, CNOT11, TUBA1A, WDR5B, MEF2D, PDS5B, ZNF668, THADA, ZNF552, TGFA, CCL11, KIF13B, CEP120, S100A8

Column: pcbi.1010761.s009.xlsx-Epi_GEMs-V3711
Genes (41): DOCK5, SRCAP, ZNF451, RPL3, ERMN, SCGB3A1, ABL2, RPL7, HEATR3, PANK3, RHCG, MPZL3, SVIL, NICN1, MKI67, MAU2, TRIM58, TYW1B, POLH, RTKN2, DERL3, RIC8B, EFNA1, SERPINB9, C1R, RNASEK, GOLGA7B, PATJ, KCTD2, PRKAG2, DRAM1, INO80B, ANKAR, ITGA9, LRRC75A, SFN, LEAP2, POC1B, CTLA4, ASNSD1, BBS9

Column: pcbi.1010761.s009.xlsx-Epi_GEMs-V3712
Genes (42): ARRDC4, ABCA2, GOLGA8A, WASHC1, ARSB, JAM2, FLT1, RBM14, ZNF707, LTA4H, ZNF518B, DPP4, PDIK1L, KCTD18, TAPT1, FBXO32, PLPP1, PRKAB2, MYO6, PROK2, WIPF3, KICS2, SH3YL1, TRIM39, PFKFB3, HAS1, HFE, ITPRIPL1, OPA1, DGKA, SEC24C, GNAQ, TMCC3, SMAD4, MON1B, PSCA, TMEM267, TET3, MAP3K7CL, PDZD8, NCKAP5L, TMEM63A

Column: pcbi.1010761.s009.xlsx-Epi_GEMs-V3713
Genes (44): RNF216, NUP107, TNRC18, IGF2R, EDN1, SLC36A1, MAP1LC3B2, ZC3H4, CTSV, TNFSF10, PXDN, ZNF230, SYS1, FNDC3B, ST6GALNAC6, ZNF16, ACTR3B, RHBDD1, OLFML2B, CD24, KIF2A, MAN1A1, MDM4, MAP2K4, C1GALT1, MYC, SOCS3, CCDC91, MBNL3, ZNF318, SAMTOR, ZNF786, KRT17, MT1F, DCP1A, VPS39, INPP5A, MCEMP1, GMEB2, FXYD1, METAP1D, NBN, BCL2A1, ACSM3

Column: pcbi.1010761.s009.xlsx-Epi_GEMs-V3714
Genes (42): GPATCH1, ZNF75D, NR2F2, DRAXIN, SMCR8, FAM217B, DCLRE1C, SORL1, DOCK11, SCLT1, CBLB, ARHGAP24, ZNF431, TFCP2, CYP1B1, PIGA, GNG4, SCGB3A1, DNAJB4, GAB2, COL6A2, MAP3K10, CXXC5, MKNK2, SULT1B1, AKR1C3, POLG, ZZEF1, GBP3, KLHL3, FANCA, ANKRD13A, FSD1, DSTYK, STAG1, NBPF12, PKIB, LIPE, DLEU7, PYGL, STYX, H4C8

Column: pcbi.1010761.s009.xlsx-Epi_GEMs-V3715
Genes (42): PLIN2, CASP10, AKR1C1, MESP1, ARNT, CIDEB, MYL9, TOP3A, BMP2K, S100A9, ALKBH6, SPMIP4, MXD1, ARRDC3, COL17A1, FUT8, USP24, PLPP1, TRIM5, S100A2, ATMIN, UBR3, TBPL1, FCRLB, SKIC3, MMRN1, DOP1B, ZNF224, HSPA1L, TAGLN, EP400, RCSD1, TRAT1, F8A1, ACADSB, FGFBP3, DUSP10, TAF13, ZNF397, NCOA3, NFE2L3, TUBE1

Column: pcbi.1010761.s009.xlsx-Epi_GEMs-V3716
Genes (44): AMMECR1, AKT2, MMP25, VPS37B, CNEP1R1, CD8A, EPHX2, ZNF487, TNFAIP3, CHST15, MVB12B, ZFR, CD101, MATK, PPP4R3B, NEK9, ATXN1L, NLRC4, SH2B2, ZMYM5, TMEM87B, RFXAP, WASHC1, PHTF1, TYW1B, VILL, CXorf38, USP7, DAPK2, ZNF605, HMGCS1, PYHIN1, CXCL10, SHROOM4, DZIP3, MAFF, C17orf67, SKI, GALC, LTB4R, DIDO1, HINFP, PLVAP, C6orf132

Column: pcbi.1010761.s009.xlsx-Epi_GEMs-V3717
Genes (44): ATG7, HHAT, FIZ1, IGFBP3, CLDN4, NTS, PGPEP1, BEX2, CRISPLD2, VPS52, SCYL2, NOTCH1, PDGFB, HOPX, DOCK11, TUBGCP5, CXCL10, ZNF484, PPP1R10, PDE4DIP, RASGRP1, SOCS1, ICAM1, CCL28, ZNF316, C2orf42, JADE2, PPP3CB, PIK3C3, VWA1, ZNF566, MAP3K11, CXCL8, XYLT2, ZNF684, FCF1, FXYD6, PURA, EGLN1, MT1X, KBTBD11, NLK, HERC5, RNPC3

Column: pcbi.1010761.s009.xlsx-Epi_GEMs-V3718
Genes (40): ORC2, RND1, NCOA1, PIK3R3, PGBD4, MADD, LY6G5C, APOBEC3G, ARHGEF3, TRIP12, TYMS, SLC25A35, TMEM156, DPF2, SLC18B1, PPP1R15B, TUBA1B, NKD2, SENP3, GPRASP1, CTBS, FRMD3, COMP, ZNF765, CLNK, SOCS5, GPHRB, RARRES2, DBF4B, OPA1, PDE3B, TMEM80, CES2, EML2, CNST, MMP23B, GSE1, ITCH, VPS13A, APOL2

Column: pcbi.1010761.s009.xlsx-Epi_GEMs-V3719
Genes (49): APOE, ATP9B, SBNO2, ALKBH6, FGF7, ATF1, ATP6V0A1, ZCCHC8, CHFR, PELI2, CWC22, AOPEP, FCMR, GPR34, ZNF100, ZNF180, CACNA1A, TBC1D2B, ZFP14, RPL23A, LDLRAD4, CKAP4, COL12A1, TMX3, ATP1B1, OVOL1, ARMCX3, USP19, RAB20, H2AC20, SFRP4, SERPINI1, SGK3, MBD2, SNCG, FBXL20, ULK1, GPNMB, HERC3, ANGPTL2, ST8SIA1, MATN2, AP1G1, MMP23B, PRKCE, RUNDC1, HYPK, ZNF155, ZNF264

Column: pcbi.1010761.s009.xlsx-Epi_GEMs-V3720
Genes (45): ZNF836, PRR12, KDM4B, LIG4, CNNM2, NAB1, CEP162, RBP1, UNK, DYNLL2, ARID4A, PIGA, PRPF39, FBF1, AHNAK2, SUGCT, MYBL1, PPP6R2, GAPT, NOTCH4, F8, PARP12, TRAFD1, HSD17B7, CCN2, ZNF784, TENT4B, LRP2BP, DSC3, MAGEH1, CAVIN2, DIDO1, VSTM1, PIAS2, CCDC170, SH3BP2, ZHX2, DOK3, ZNF169, ARL5B, CHUK, EGLN3, ZNF799, SLC4A7, ZNF654

Column: pcbi.1010761.s009.xlsx-Epi_GEMs-V3721
Genes (44): CXCR6, RAB2B, COL4A2, MXD1, NOCT, DSC3, ZRSR2, CFL2, BCAS4, SYNM, PRKCE, L3MBTL4, CCL8, SIPA1L1, EIF5A2, STAT5B, ANKRA2, CLSTN3, CARNMT1, C9orf72, TMPRSS11A, PDLIM5, FBXW4, GPATCH2L, PLEKHA2, NUSAP1, ARIH2, NCOA1, CNOT6, SELP, CDADC1, SAA2, ATP5MGL, ZFP82, BASP1, LIMS2, ACVRL1, ABCA5, DUSP6, MEMO1, RHBDD1, MRC1, ZNF761, SERP2

Column: pcbi.1010761.s009.xlsx-Epi_GEMs-V3722
Genes (45): RNF41, MKNK1, BCL3, PARP6, TENT4B, DMXL2, SAXO6, POLR2M, CNOT10, APOA1, CKB, IL13RA1, KCNMA1, DENND5A, C17orf67, AOPEP, TRIM59, MACIR, PARP16, CSRP2, APCDD1, FCF1, LMTK1, ADM, ELMO1, QTMAN, SIMC1, FAM53C, PELI3, DUSP22, SAMD4B, MICAL3, C5orf63, ZNF484, STATH, TXN, TNFSF12, RASGRP1, RASSF6, LTB, STAG3, ZCCHC24, ZSWIM8, TRIB1, IPCEF1

Column: pcbi.1010761.s009.xlsx-Epi_GEMs-V3723
Genes (41): FAM169A, KPNA6, TRIP12, MLLT6, SELP, AREG, TTC33, TAB3, RASSF3, KCTD13, CAPRIN2, PPP1R9B, ITGAE, ACSS2, EML2, RPP21, ATF7IP2, AP1S3, TMEM41B, AKAP7, TRAFD1, TRAPPC9, ASGR2, FOXJ3, P4HTM, TBC1D9, KLHDC10, XPO6, PTMA, CCL21, SMCHD1, EML3, DHX40, SPHK1, EFNA1, USP49, TIMP3, ELL2, BCKDHA, ZBTB34, PTER

Column: pcbi.1010761.s009.xlsx-Epi_GEMs-V3724
Genes (45): STK39, MTMR9, PDE7B, USP21, RCHY1, RDH13, PDE4DIP, FAM53C, NBAS, CYP3A5, SOCS5, SWAP70, ENHO, STEAP2, MYC, CXCL6, KIF21A, SECISBP2L, CEBPD, PRDM1, AQP3, CPLX1, MAP3K5, METTL4, ASNSD1, SPON1, KLHL27, ITPKB, TNC, TDP1, ATF2, TCEANC, CYBRD1, AGAP9, NKD2, PRPS1, STX17, SPHK1, NTRK2, HACE1, PPP4R3B, PABPC1L, PABPC3, HMOX1, ZNF236

Column: pcbi.1010761.s009.xlsx-Epi_GEMs-V3725
Genes (44): GSDMB, TRIM46, BMP2K, TMEM127, TMEM33, IFITM10, CLIC5, ADAM15, LIPT1, MAP3K3, CCNB1, RIMKLB, MIDN, ZFP82, C3AR1, RAB20, DEPP1, VPS37B, SPHK2, LMTK3, HEMK1, ARL17B, KCTD20, MAN2A1, USP22, ANXA1, PDK3, RNF24, NDRG1, GAPT, ACAT1, CDCA7, EFNA5, SENP3, GATAD2A, STAG1, FUCA1, PGM2L1, NAAA, PDCD1, MTREX, TTYH3, SLC22A15, WDFY3

Column: pcbi.1010761.s009.xlsx-Epi_GEMs-V3726
Genes (46): ABCB10, HELB, STEAP2, VEGFA, MAGEH1, GOLGA8B, GJB2, PRKCA, TAMALIN, INPP5B, GPR183, KRABD2, ITGA10, BRWD3, MRNIP, ARL17B, AGO1, ADAM28, SPINK2, TOR1AIP1, TRIM25, IRF5, RAB11FIP4, SSBP2, TSPAN4, TUBA1C, STAG1, LY75, FXYD2, CDK5RAP1, ZNF362, AREL1, POLM, LEPR, ATXN7L1, ZNF441, KDR, PTTG1, TBC1D31, ZFAND2A, RBM14, AKT3, MPZL3, RPRD1B, MIA2, SLC12A6

Column: pcbi.1010761.s009.xlsx-Epi_GEMs-V3727
Genes (46): MCM3AP, ID3, BAZ2B, ALG11, SMARCC2, UBR1, GLCCI1, PRMT2IP, S100P, FSAF1, TLR5, PGGT1B, ZKSCAN3, SETD1A, KLF10, DSC2, HSPA1B, SUZ12, ZNF273, CD68, PRKCQ, SBNO2, FUOM, ZNF641, RUNX3, CLCN6, IQSEC1, LYNX1, EXOC8, EPCAM, TDRD9, PER1, P2RX7, LETMD1, GSE1, COCH, SESN3, RNF44, SAMD8, MIDEAS, VCPIP1, SELENON, NUPR1, DNMT3A, MYO1F, SERPINB7

Column: pcbi.1010761.s009.xlsx-Epi_GEMs-V3728
Genes (45): ZNF493, ZNF677, RNASE1, FURIN, BRD3, CBX7, NR1D2, NPIPB5, MOAP1, ZNF83, CAPN7, ZBTB26, HIPK2, RREB1, SULT1A3, CLN3, HEMK1, CPNE2, ACTN1, GPHRB, FCGBP, C3, PUS7L, USP35, ZNF765, YOD1, CLEC10A, NSMAF, DPP8, MMS22L, FGFR1, ZNF287, PPP1R3D, NUAK2, FEM1B, CXADR, TNNT3, SNX27, MBD6, NFIB, CALHM6, MAP3K12, SERPINB4, CD247, ZNF778

Column: pcbi.1010761.s009.xlsx-Epi_GEMs-V3729
Genes (47): AGPAT3, PNPLA2, SPATA2L, PPM1A, TMPRSS11D, CDK11A, TNFSF10, TRPM7, MMAA, DDX10, CMIP, BTLA, ARPIN, PPP1R10, CBX4, GAB3, ZNF292, E2F5, SORL1, DUSP1, RGS9, ZBTB22, MAP3K1, MSC, CWF19L2, AGAP2, ESCO1, ALG11, NPEPL1, UQCC5, LYRM1, APLNR, GAB1, TMEM62, VWF, ZNF74, CBR4, SMAD1, CD101, PRXL2A, USP25, CRTC3, ZNF275, GARRE1, GIGYF1, MBTD1, NEK5

Column: pcbi.1010761.s009.xlsx-Epi_GEMs-V3730
Genes (44): AKTIP, SAMD10, TSC1, SERPINF1, TESC, EPHA2, MSL1, IRF5, NCOA4, ZNF16, HERC2, NIBAN3, TBP, ZNF410, CTSS, FBXO32, FANCA, TTC21A, FCGR1A, ATP5MGL, CBFA2T2, NAF1, NRP1, NFYA, PCYT1A, ICA1L, FOXP4, RRAD, TLK1, TMEM164, SPTY2D1, PDE3B, LYL1, PPP2R5A, MPZ, CHCHD6, JAG2, APOBEC3H, RBM26, ETFBKMT, OTULIN, SRGAP2C, CDADC1, ERO1B

Column: pcbi.1010761.s009.xlsx-Epi_GEMs-V3731
Genes (45): CITED2, FBXO42, ZNF814, LRRC17, ZNF628, GDPD1, TSPOAP1, TLR5, HGS, ZNF274, CCDC126, ZNF264, PMAIP1, ZNF75D, EPAS1, RP2, TPM2, LSM14B, ZNF12, ANO6, TMEM71, ELK4, PLEKHG2, DOK3, APLNR, IGF1, ST3GAL1, HAS1, NPTN, UBE2W, SUPT3H, SLC4A7, STC1, TMF1, SCAMP4, DHX40, PPP1R35, ARHGAP29, ZSWIM1, ZNF316, ANXA1, ZNF148, RDH5, ZNF688, CPPED1

Column: pcbi.1010761.s009.xlsx-Epi_GEMs-V3732
Genes (40): AEBP1, MUC1, COL4A2, TMEM120A, JOSD1, ZNF875, PDZD8, AKAP8, TNS2, BEX4, SLC18B1, GALNT1, CDH11, DTX3, MXI1, FHL1, LYRM1, GTPBP2, RCBTB2, AKR1C3, SP1, PPP2R5E, MT1H, CNTRL, ECHDC2, SETD6, F3, LIN37, CHUK, L3MBTL3, GPS2, SLC2A4RG, RFTN1, ITPRIP, RRAD, GGT1, C12orf75, FOXK2, CAMKK2, RAB33B

Column: pcbi.1010761.s009.xlsx-Epi_GEMs-V3733
Genes (42): GATAD2B, RBM48, GPC3, HEATR1, OAF, TRRAP, MCM9, ZNF862, SMPD3, EPC2, ZNF785, SERF1A, ACE, CCNL2, SSX2IP, LYRM1, MYD88, HSPB1, TOB2, ARL5B, FCGR2B, GATAD1, MRPS24, AP5Z1, TTC39B, XPO1, STK38, FNIP2, ZNF16, ALOX5AP, TC2N, LIG4, BRSK1, ERGIC1, MSL1, PIP5K1B, CYB5R5, RBM47, DGLUCY, SERPINB13, SERTAD3, ELL

Column: pcbi.1010761.s009.xlsx-Epi_GEMs-V3734
Genes (45): PRKCB, PLBD1, PHLDA2, EFNA1, ACKR1, KBTBD7, HYAL2, AP5M1, SLMAP, ADARB1, DGKH, TTC21B, WNT5A, UHRF2, FAM167B, ABCB7, NCOR2, SHLD1, TMEM176B, ALG13, TRIM52, BCL2A1, URI1, NUSAP1, GPR15LG, ZNF180, NEK8, ORC4, ERP27, DUSP23, CATSPER1, SHLD2, ZZEF1, DIPK2A, AGO1, ABCA1, DENND11, LATS1, ITM2A, KRT5, CYP4V2, RARRES1, CDKN2A, RCOR1, CHERP

Column: pcbi.1010761.s009.xlsx-Epi_GEMs-V3735
Genes (44): PRCP, CYB561D1, ZNF182, ABCD4, SOX17, PLPP3, PHTF2, COQ10A, DLC1, ZNF385D, ZNF585B, LY9, RFX7, TLR2, SERPINH1, OPN3, ZNF778, ZNF318, NOXA1, SELENON, ABL2, BICRAL, LYPLAL1, VEZF1, BDP1, ATG2A, LENG1, LMOD3, CSTA, FGF4, TUBB6, HDAC7, IER2, ADNP, ETS2, UBE4A, ZNF624, FAM43A, DSC2, ASRGL1, HENMT1, ZNF383, TRMT13, PIGN

Column: pcbi.1010761.s009.xlsx-Epi_GEMs-V3736
Genes (44): NQO1, STIM2, UBE2C, ZNFX1, MMP7, GJA1, GBP1, ZNF592, PACS1, ZNF117, INAFM1, COL6A2, IGFBP7, PRR14, CARD11, NAPEPLD, KLHL9, FAM43A, VAMP1, ELK4, UPP1, MCM3, TARBP1, WDR7, RBSN, UBXN7, PHF6, TMEM170B, TXNRD1, MZB1, LILRA6, TMEM176A, RFXAP, ETS2, PFKFB3, TNKS, CRYZL1, INPP5F, UBXN11, GLE1, RBM27, RBM15, ADPRM, CLCN5

Column: pcbi.1010761.s009.xlsx-Epi_GEMs-V3737
Genes (45): STK11, FBRS, DGCR2, SMAD9, RAB1B, KANSL1L, GMEB1, CRACR2A, QSOX1, H4C5, TGFB3, PGM2L1, L3MBTL3, DENND5A, CCRL2, FGF7, NAAA, MTREX, CRIP2, YTHDC2, MMEL1, KLHL36, MAPKAPK2, TIGD7, TRAPPC2, SUZ12, PRR14L, KLF8, MAML2, TCOF1, SPATA6, ZNF44, MRPL1, APOLD1, PCIF1, INTS1, ABLIM1, SFRP1, CARD11, PKN2, QPCT, ATXN7L2, C3AR1, USP35, HCFC1

Column: pcbi.1010761.s009.xlsx-Epi_GEMs-V3738
Genes (40): BTBD7, BTG1, MTMR9, TUBE1, CPNE7, RALGPS2, ZNF394, ELAPOR1, FBXO21, ZNF43, ZBTB24, BLNK, RAB29, EPCAM, SOCS7, LRRC37B, MBOAT1, GPHRB, AKAP11, CTHRC1, SH2B3, SLC9A6, GBP3, ATF2, YTHDF3, TRAF1, TXNDC16, SHLD1, ULK2, SH2B1, ACP3, PMCH, THAP1, CAMK4, ZMAT1, HBEGF, RANGRF, S100A12, GAPDH, CCNG2

Column: pcbi.1010761.s009.xlsx-Epi_GEMs-V3739
Genes (40): TTL, KCTD21, INO80D, RFESD, SNX27, ZC3H12A, ZNF320, CNN3, CLMN, POLD4, FOXP4, CCNT2, GALC, PPP6R3, CRY1, CDH13, RANGRF, PFKFB3, REXO1, EIF3C, NAIP, EDN1, CCNY, SLC30A1, SLC2A4RG, METTL18, ARHGEF9, TMEM255B, MFAP4, RNF214, KLHL9, RANBP2, GRAP2, SEMA3C, ZNF595, VPS50, KLHL36, ARHGAP25, PHF21A, C19orf38

Column: pcbi.1010761.s009.xlsx-Epi_GEMs-V3740
Genes (46): S1PR1, CNPPD1, KRT1, ANKRD17, ZNF280C, SELENOP, SGK3, CLASP1, ZNF14, C2CD3, TRMT2B, BCOR, MYO15B, KRT16, DPF2, SMPD1, KIF3A, MYSM1, FAR2, RIF1, ZNF862, ZSCAN16, ZMYM6, PRR4, GPR82, NUP43, ITGA1, TMEM131L, ZNF800, TNNT1, PROSER1, ELP2, PHKG2, USP11, SOX9, NVL, CFAP20, TMEM164, HMG20A, PTPRG, LIX1L, HMBOX1, L1TD1, RAMP3, PUS10, ACAP3

Column: pcbi.1010761.s009.xlsx-Epi_GEMs-V3741
Genes (44): MMAA, AQP1, FGFR1, AKAP5, PTP4A3, STXBP3, CREM, CES4A, R3HDM2, PHF6, LRRC37A2, CAPN10, SF3A2, YBEY, COX18, EHMT2, ESF1, GPRASP1, DUSP6, EPHA4, ZNF707, TNFRSF11B, C10orf95, TACSTD2, CHM, LRRC75A, STXBP5, ECM2, ZCWPW1, TRIM25, TLR5, B4GALT1, AGK, APOC1, SPAG9, ZSCAN5A, PABPC1L, HAL, FNDC3A, ACP5, ATP7A, ZNF557, C1S, TVP23C

Column: pcbi.1010761.s009.xlsx-Epi_GEMs-V3742
Genes (42): BACE2, EDN2, NPIPB4, CDKN2D, COL3A1, EXOC4, TLNRD1, MAPK8IP3, SGK3, MESP1, NPHP3, CPAMD8, ZNF141, ARID2, SLC40A1, TNKS, ZSCAN9, GADD45A, CFD, MAVS, FRMD4B, FOXJ3, FBXW4, FRZB, RAB8B, AKAP10, CLEC14A, PHLDA2, ZKSCAN8, TBC1D31, PRCD, AMMECR1, SOCS1, AOC1, PDGFRA, ZNF561, UTY, TMUB2, ZC3H4, DUSP5, CPSF2, MCPH1

Column: pcbi.1010761.s009.xlsx-Epi_GEMs-V3743
Genes (43): CYP1B1, CCNT2, EBF1, PHKA2, ZNF44, TCIM, HELZ2, FRZB, NBEAL2, EPS8, STK36, RDH11, FOLR3, ABHD13, RAPGEF2, RREB1, CLNK, KIF13A, UBE2W, TAB2, RAD1, GPR35, BBIP1, PLTP, PAQR8, LRRC17, IL36G, CLDN14, CEP120, RABGEF1, PDP2, SP1, CADM1, COL1A1, LDLR, SLC16A7, CD3G, DCUN1D1, PCDH12, PARP16, ARRDC2, MCM5, LMO2

Column: pcbi.1010761.s009.xlsx-Epi_GEMs-V3744
Genes (47): LAMA3, LIPE, LPAR2, MICAL3, PLCB2, RHPN1, MYL2, XPO7, EVI5L, SULT1A1, PLB1, IRAK2, PTER, AQP3, ZNF641, HARBI1, TUBGCP6, PMEPA1, ASCL2, PAPPA, MEFV, TMEM87B, NXPH4, CLDN15, FBXO33, TUT7, CRCT1, CD200, LCE3D, JAG1, NLK, PGD, ZNF563, CD300C, SMPD3, NPL, ARHGEF37, KSR1, NUAK1, ZNF317, LRBA, FCN1, ZNF384, BRSK1, ANKH, MGLL, ANKRD28

Column: pcbi.1010761.s009.xlsx-Epi_GEMs-V3745
Genes (47): PCDH9, PCLAF, ABCD4, LFNG, FBXW7, SPATA13, GXYLT1, SPTY2D1, ADAT2, TOPORS, H4C3, PDE4DIP, CCNT2, DUSP28, FOXJ3, PRMT2IP, KIAA0513, CMTM4, TM4SF18, TM6SF1, METTL18, HAGHL, AP3M1, FLCN, TRIM14, GBP3, RNF146, DCP1B, VSIG4, POLM, ZNF669, PFKFB4, FBLN1, BCDIN3D, ZFC3H1, FMO4, FAM24B, PABPC3, RASA3, CD1A, ZNF318, H4C5, CLDN11, IFFO1, TBX1, MYL9, TIAM1

Column: pcbi.1010761.s009.xlsx-Epi_GEMs-V3746
Genes (43): DDX60, UQCC5, MMD, GMFB, CRKL, CCND1, THAP1, GSTM3, AKAP17A, SIGLEC14, YOD1, ARMH1, DIABLO, OTULIN, HPGDS, COL12A1, THBS4, CCDC88B, RAF1, NT5C2, ZNF787, STAT5B, CD177, MED17, ABR, MYL5, TAF8, ORC4, SLC2A13, GTF2H2, ZNF526, RRM2, ZNF407, SERPINE2, ZNF561, MUC16, SMPD1, TECPR1, HFE, CDK13, DDX3Y, AHR, BLVRB

Column: pcbi.1010761.s009.xlsx-Epi_GEMs-V3747
Genes (46): COL17A1, MFHAS1, TLE3, SCO2, ZNF689, TMEM80, ATP13A2, MFAP5, WRN, AMPD2, GADD45B, CDAN1, RAB11FIP4, TRMO, ZNF677, LRRC75A, MIIP, VILL, MT1X, PSAP, PTCD3, AP1S3, ZNF836, KLF11, DXO, MAFK, ZNF510, CD2, DENND4C, UNC13D, CXCL6, ARHGAP12, STEAP4, RAB20, PIDD1, PLXDC2, FBXW11, SEC24A, TMOD2, PPP1R14A, SLC16A4, GJA4, SLF2, ARNT, KLF10, C19orf33

Column: pcbi.1010761.s009.xlsx-Epi_GEMs-V3748
Genes (47): ITCH, KCTD21, TNIK, RERE, USPL1, NAIP, TDP1, CCDC144A, IGSF8, ZNF687, RNF130, FAM24B, RIC8B, KMT2C, CXCL1, KLHL21, ALDH1A1, ZNF799, LENG1, KLHDC1, KRT8, ZNF707, LRRC14, CD34, LILRA2, ZNF747, HIF1AN, CASC3, ADNP2, CHI3L1, CRCT1, MPPE1, YPEL1, MEPCE, ICA1L, HYCC1, WDFY3, FAM111A, FGD2, VWF, SUMO4, RGS5, MPZL2, GPD2, H4C3, ALG12, CENPM

Column: pcbi.1010761.s009.xlsx-Epi_GEMs-V3749
Genes (44): ABI3BP, EHMT1, ZNF687, IPMK, SIRAL2, SESN3, MAFK, CES4A, HMGB2, DXO, TMEM209, LTO1, STXBP3, ANKRD17, MXRA5, IL13RA1, RBM47, FAM193B, H2AX, AP3S2, P4HA1, MAP2K6, CCDC152, CCNT2, BBS2, IL6R, GAS1, SLC16A10, IGF2R, MFHAS1, NUDT17, UNC13D, RSAD1, RCAN1, GXYLT1, PRF1, OCEL1, UBE2G2, XCL2, METTL16, SPTLC2, DBF4B, EDEM3, CCR7

Column: pcbi.1010761.s009.xlsx-Epi_GEMs-V3750
Genes (43): GPR155, PSTPIP2, MXD1, ZNF548, RAPGEF1, NCOR2, CTBP1, SERPINB3, PDE6B, CIITA, FRZB, BACH1, SENP1, SUSD1, SWSAP1, DHFR2, PPIL2, TMEM204, HHAT, TRERF1, GPR137B, OPA1, NCBP3, NAA40, SUGP2, SBNO1, TOGARAM1, AXIN1, SF3A1, PHC1, CTDSPL2, MT1F, CLEC2D, CLCN6, CRTC2, SOCS7, DPT, PCSK1N, BMI1, BTN3A1, ZBTB1, CCDC102B, IGFBP3

Column: pcbi.1010761.s009.xlsx-Epi_GEMs-V3751
Genes (43): TAFA2, HSPA1A, SAMSN1, CYP24A1, LAPTM4A, MMP19, ZNF563, TRIM5, RNF38, CMIP, DRC12, NBEAL2, IVNS1ABP, IDNK, ZNF414, PLK1, GBP5, ADGRG1, C18orf32, TACC3, NXPH4, EGR2, H1-3, RPS6KC1, OSTM1, ZNF703, SPOP, TMPRSS11E, MAP3K7CL, GATA3, MANBA, PTMA, ZFP91, ZNF540, STAT5B, MYO5A, ZNF891, TRIM23, CDK10, ICAM1, EXOC2, ZNF875, MAGIX

Column: pcbi.1010761.s009.xlsx-Epi_GEMs-V3752
Genes (42): ARHGAP29, ZNF124, CD9, KLHL8, AQR, REM2, RINL, ITGB4, LAPTM4A, LPAR2, KLHL17, CCDC88B, DENND6B, PLXNC1, CMTM4, COL4A2, CCDC14, MIGA2, RPS6KC1, GPR155, EBF1, IER5, MICA, ATG14, VPS33B, KBTBD11, KIAA0586, LYZ, CCR6, PI16, TFEB, PLPP3, BCLAF3, RNF38, TNC, RPS3A, TGFA, CSF2RB, UBA7, PLEKHG3, PODXL, SNX18

Column: pcbi.1010761.s009.xlsx-Epi_GEMs-V3753
Genes (43): DDX51, FBXW7, SYNJ2BP, KLHL26, VIPR2, PUM1, GATA2, MBD3, KLHL17, RHOQ, RAB4B, SWT1, SIK3, SLC24A1, PCYT1A, GABPB2, ZNF641, CFAP20, MIIP, C10orf95, USPL1, KCNQ1, BOLA2B, PGBD2, DNAJA4, ZBTB34, USP19, TMSB15B, KLHL15, KDM7A, TLR10, ARHGAP26, TRIM13, RASSF6, RAB5B, MBOAT1, TMOD1, PLEK, KCTD7, PGM2L1, GALNT10, ABAT, SGF29

Column: pcbi.1010761.s009.xlsx-Epi_GEMs-V3754
Genes (41): TRANK1, ANPEP, ZNF432, ZNF586, SPRR2B, YTHDF3, RCOR1, BEX4, DUSP22, SERTAD2, TMEM120A, SOCS5, USPL1, PRKCH, SLC7A7, LGALS7B, ORC2, NEK9, IL1RN, ITGA5, CLIC5, AGAP4, MAN2A1, THAP2, UBLCP1, SCO2, PROCA1, SENP1, GPR27, DDHD2, LIMA1, SPATA13, ICOSLG, ZNF557, SLC38A9, TTC21B, MFAP5, SPTBN1, PHKG1, UBE2W, SESN1

Column: pcbi.1010761.s009.xlsx-Epi_GEMs-V3755
Genes (46): ATXN7L2, DCAF1, MBTD1, ZNF680, MBTPS1, SYT5, CIITA, NOMO3, ESM1, VNN1, TUBB4B, ALDOC, KIAA2013, ADTRP, PPM1K, FTL, UCHL1, GGA2, CDKAL1, TRAPPC2, MAP3K7, SLC7A6OS, ARSB, DHX38, ZNF799, WRN, SAMD1, SDC4, MCF2L2, ACOT4, ZMYM5, ZNF585A, ZNF487, RBM10, BACH1, ELL, CA9, HNRNPUL2, KLF2, SLAMF7, GTPBP10, STAC3, XAB2, RAD51D, ZNF786, SCYL2

Column: pcbi.1010761.s009.xlsx-Epi_GEMs-V3756
Genes (45): TRMT10C, DHX37, STX11, ASXL1, ENO2, ZBTB1, EAF2, ANGPT2, IL17RB, RPS6KA4, AGL, XPO4, CATSPER2, ARID3B, GNA15, SPHK2, FAAP100, ZNF33A, NCOA2, H1-3, MMP23B, TMOD2, SDR16C5, ZNF277, IL10, UBLCP1, KLF11, MFGE8, GMCL1, USP10, UVSSA, KRT86, ANKDD1A, ADGRE2, FBXO38, MAP2K6, CNST, ARSB, GABBR1, NAAA, MCTP1, METTL18, CBLL1, RHOQ, KLK8

Column: pcbi.1010761.s009.xlsx-Epi_GEMs-V3757
Genes (47): CAMKK2, TUBGCP4, MLKL, SLC25A53, MEGF9, GMCL1, CDKN2C, STARD3, IRF9, DOP1B, KIF19, GPR155, TMEM154, ING5, COL15A1, CEP120, BRICD5, STN1, TRMO, CAPN10, CXCR3, DYRK1A, TNFRSF10D, EFR3A, FAM111A, WARS1, GOLPH3, POM121C, DNAJB4, TFPI, SNX9, ZNG1B, DDX19A, HENMT1, NOXA1, HELQ, SOCS5, ZNF518A, RETREG1, CLDN15, SLC46A3, AOC1, ITM2C, HBEGF, CRIM1, ZNF155, FBXL20

Column: pcbi.1010761.s009.xlsx-Epi_GEMs-V3758
Genes (42): NAPEPLD, KAT6A, ST3GAL2, ZNF134, COG1, BASP1, GKAP1, STN1, TBCCD1, CUL2, MYL9, PDE4A, PIGR, DEGS2, GPR27, PABPC1L, FABP5, CXCL5, THAP2, MEST, CCND1, SLC16A7, MIS18BP1, MBD2, ZNF382, NBN, ZNG1E, ABCA1, KYAT1, ZNF799, ANKRD49, ZBTB26, RASSF4, SORT1, NFKBIB, WASHC2C, FLVCR1, DENND3, GAPVD1, STK39, PLOD2, ANGPTL4

Column: pcbi.1010761.s009.xlsx-Epi_GEMs-V3759
Genes (47): UBXN7, MPEG1, FAR2, VILL, ZNF500, TCOF1, PPP1R10, STAB1, TULP4, ZNF480, PLOD2, MXRA5, ACSS2, SLCO2A1, ARHGEF11, GNG7, DENND6A, PAXBP1, LYPD2, GRB10, TFE3, ECHDC2, NEIL2, ZNF43, ZNF141, SLC9A9, ITPR2, PLEKHA2, LRRC8C, TMEM191B, SPARCL1, TPRG1, RND1, DENND2C, ETFDH, PELI1, RAB11FIP2, RNFT1, IVL, MAPK11, PIK3CA, KRTDAP, ADTRP, RELL2, TNFRSF13B, SAMD3, TCTA

Column: pcbi.1010761.s009.xlsx-Epi_GEMs-V3760
Genes (44): MYO6, DIP2A, ARL14EP, TF, SERPINB9, STAB1, NFAM1, LMNA, ABAT, SLC25A53, ZNF292, ADCK1, ZNF524, DUSP6, ZGLP1, SMARCA2, ZNF814, MAN2B1, TIPE1, TBC1D31, CCL5, RNF39, MAP3K1, IGFBP5, FMNL3, STS, ZNF230, DOCK5, CPNE7, KLK11, CENPM, AP5M1, ZNF217, FXYD7, SH2D3C, RAB11FIP2, TC2N, TMEM60, STARD3, WHRN, PRR12, ELL, ZNF790, C1S

Column: pcbi.1010761.s009.xlsx-Epi_GEMs-V3761
Genes (42): ID2, SMURF2, DNAJC13, RETN, TRIB1, DOCK5, JAK2, SNTB1, HYCC2, MAFF, TMEM120B, ACTC1, MXRA5, EXOC4, CLEC5A, CD248, CCNG2, ZBTB44, AP1S2, FSTL1, DENND4B, AGAP2, SCPEP1, MDM2, SLC31A2, FAM91A1, METAP1D, NOTCH4, MAP3K7, TMEM192, LHPP, PLEKHF2, MPEG1, ANKRD49, CLASP2, ARL4C, SECTM1, ATF2, GIMAP7, ULK1, CNEP1R1, MAFK

Column: pcbi.1010761.s009.xlsx-Epi_GEMs-V3762
Genes (47): CA5B, DUSP5, VPS26B, PARP12, CCDC32, PXK, BPGM, PCNX1, PRH1, LCORL, LRIF1, PLEKHM1, CNOT4, DGKE, DRC12, UBA1, TAPT1, AURKB, ATF3, ADAP1, STX12, MSL2, ICOSLG, SENP7, GRK5, KRT17, AGAP4, ACTR3B, SLC25A38, S100A7, SLC9A9, ZNF384, TBC1D5, DDHD1, GCLC, ECM2, PRPS1, EPS8, TBC1D20, ARID1B, MED13L, FLOT2, CCND1, ZNF726, ZNF761, PLA2G6, CD34

Column: pcbi.1010761.s009.xlsx-Epi_GEMs-V3763
Genes (45): MAP4K5, GMEB1, FBXL3, ADCY7, COQ7, EID2B, NECAP1, TMEM120B, LPAR2, ABR, CRCP, COL1A1, RNF135, ULK2, FAM53C, ERMP1, RIT1, POLR3A, IREB2, PLEK, RC3H1, FKBP15, SNCA, ALG6, BORCS6, PCNX1, ALPL, KIDINS220, ACKR3, GGA3, C1orf162, DGCR6, TDRD7, CD226, CPLX1, IKZF3, ZNRF2, SYNE1, RAB11FIP4, RIC8B, ENPP5, FAR1, CYGB, PMS1, TRABD2A

Column: pcbi.1010761.s009.xlsx-Epi_GEMs-V3764
Genes (47): SERTAD2, IFI30, ZNF554, HEATR3, ATF3, GNPAT, PURB, ZFAT, MFAP5, AGFG1, LINS1, C9orf72, NLRP1, MARCKS, S100A4, CEMIP, DNAH1, BRD10, CHD3, MYD88, BRWD3, HSPB8, EPG5, GAB2, EGR2, INKA2, VPREB3, SLC16A6, ADNP2, AGO4, EEIG2, MOAP1, USP38, NAF1, SIGLEC7, UBN2, HAUS2, CCDC142, EDRF1, PYGL, KLK10, ARAP1, UFL1, DOCK10, NOTCH3, IL13RA2, MAP1LC3B2

Column: pcbi.1010761.s009.xlsx-Epi_GEMs-V3765
Genes (41): ZNF141, MATN3, GLYR1, EED, TNKS, KIF22, ARHGAP35, ZNF8, KLF9, MYSM1, SLC30A7, TCEANC, KLHL36, NADSYN1, JCHAIN, CDKN2C, PELI1, TTC32, PLEK, ZNF687, MCPH1, CASC3, SMIM22, TET2, GPR132, KIFC2, GPR35, PTPRJ, ALDOC, CFL2, SF3B3, OXSR1, SNAPC1, ACTR3B, CP, RFX1, STRADA, FCHSD1, HERC6, PPP1R14B, VPS52

Column: pcbi.1010761.s009.xlsx-Epi_GEMs-V3766
Genes (41): SS18L1, PDLIM4, TMEM260, ZNF587B, NEDD1, FRYL, PTTG1, ZNF764, TUBGCP2, STIM2, CLOCK, INTS4, MATN2, EFNA5, HIPK2, TAFA2, JAK3, MYO6, CXADR, SATB1, PRSS22, WWC3, NTRK2, WFDC1, ZNF267, CDKN2C, MYADM, GPD1L, IRAK2, ANKRD37, EME2, AMPD3, KIR2DL4, ELL2, WBP1, R3HDM2, MAML2, SRGAP2C, TCTN3, GOLGA4, CDK10
